Paper: PMC12807863 (part 3 of 3)
Source: Rummagene, which extracts columns of genes from supplementary tables. Genes are given as human symbols even where the study used another organism, and not in the table's order.

Column: 41588_2025_2449_MOESM4_ESM.xlsx-S10-target_gene_name
Genes (2436): A1BG AAMDC AARSD1 ABCA2 ABHD14B ABL1 ABO ABRAXAS2 ACAA1 ACADM ACADSB ACAN ACE ACHE ACOT13 ACOX1 ACP1 ACP5 ACP6 ACRBP ACRV1 ACSL1 ACTA2 ACTN2 ACVRL1 ACY1 ACY3 ACYP1 ADA ADA2 ADAM12 ADAM15 ADAM22 ADAM23 ADAM8 ADAM9 ADAMTS1 ADAMTS13 ADAMTS15 ADAMTS16 ADAMTS4 ADAMTS8 ADAMTSL2 ADAMTSL4 ADAMTSL5 ADCYAP1R1 ADD1 ADGRB3 ADGRD1 ADGRE1 ADGRE2 ADGRE5 ADGRF5 ADGRG1 ADGRV1 ADH1B ADH4 ADIPOQ ADM ADRA2A AFAP1 AFM AFP AGER AGR2 AGR3 AGRN AGRP AGT AGXT AHCY AHNAK AHNAK2 AHSA1 AHSG AHSP AIDA AIF1 AIF1L AK1 AK2 AKR1B1 AKR1C4 AKR7L AKT1S1 AKT2 AKT3 ALCAM ALDH1A1 ALDH3A1 ALDH5A1 ALMS1 ALPI ALPP AMBN AMBP AMIGO1 AMIGO2 AMN AMOTL2 AMPD3 AMY2A AMY2B ANG ANGPT1 ANGPT2 ANGPTL1 ANGPTL2 ANGPTL3 ANGPTL4 ANGPTL7 ANK2 ANKMY2 ANKRD54 ANPEP ANXA1 ANXA10 ANXA11 ANXA2 ANXA3 ANXA4 ANXA5 AOC1 AOC3 AP1G2 AP2B1 AP3B1 AP3S2 APBB1IP APCS APEX1 APLP1 APOA1 APOA2 APOA4 APOBR APOC1 APOD APOE APOF APOH APOL1 APOM APP APPL2 APRT ARB2A AREG ARF6 ARFIP1 ARG1 ARG2 ARHGAP1 ARHGAP25 ARHGAP45 ARHGAP5 ARHGEF1 ARHGEF10 ARHGEF12 ARHGEF5 ARL13B ARL2BP ARNT ARSA ARSB ART3 ART5 ARTN ASAH1 ASAH2 ASGR1 ASGR2 ASPN ASPSCR1 ASRGL1 ASS1 ATF2 ATG16L1 ATOX1 ATP1B1 ATP2B4 ATP5IF1 ATP6V1D ATP6V1F ATP6V1G1 ATP6V1G2 ATRAID ATRN ATXN10 ATXN2 ATXN2L ATXN3 AXIN1 AXL AZI2 AZU1 B2M B3GNT7 B4GALT1 B4GAT1 BACC1 BACH1 BAG3 BAG4 BAG6 BAIAP2 BAMBI BANK1 BAX BCAM BCAN BCAT1 BCHE BCL2 BCL2L1 BCL2L11 BCL2L15 BCL7B BCR BDNF BECN1 BGLAP BID BIN2 BIRC2 BLMH BLNK BLOC1S3 BLVRB BMP10 BMP4 BMP6 BMPER BNIP2 BNIP3L BOC BOLA1 BPIFA2 BPIFB1 BPIFB2 BRAP BRDT BRK1 BRSK2 BSG BSND BST1 BST2 BTC BTD BTN1A1 BTN2A1 BTN3A2 C19orf12 C1QA C1QBP C1QL2 C1QTNF1 C1QTNF5 C1QTNF6 C1QTNF9 C1R C1RL C1S C1orf116 C1orf56 C2 C2CD2L C2orf69 C3 C4BPB C5 C6orf58 C7 C8B C9 C9orf40 CA1 CA11 CA12 CA13 CA14 CA2 CA3 CA4 CA5A CA6 CA9 CABP2 CACNB1 CACNB3 CACYBP CADPS CALB1 CALB2 CALCA CALCB CALCOCO1 CALCOCO2 CAMKK1 CAMSAP1 CANT1 CAPG CAPN3 CAPS CARHSP1 CASC3 CASP1 CASP10 CASP2 CASP3 CASP4 CASP7 CASP8 CASP9 CAT CBLIF CBLN4 CBS CC2D1A CCAR2 CCDC134 CCDC50 CCDC80 CCER2 CCL11 CCL13 CCL14 CCL15 CCL16 CCL17 CCL18 CCL19 CCL2 CCL20 CCL21 CCL22 CCL23 CCL24 CCL25 CCL26 CCL27 CCL28 CCL3 CCL4 CCL5 CCL7 CCL8 CCN1 CCN2 CCN3 CCN4 CCN5 CCND2 CCNE1 CCS CD101 CD109 CD14 CD160 CD163 CD164 CD164L2 CD177 CD1C CD2 CD200 CD200R1 CD207 CD209 CD22 CD226 CD244 CD248 CD27 CD274 CD276 CD28 CD2AP CD300A CD300C CD300E CD300LF CD300LG CD302 CD33 CD34 CD36 CD38 CD4 CD40 CD46 CD48 CD5 CD55 CD58 CD59 CD5L CD6 CD63 CD69 CD7 CD70 CD72 CD74 CD79B CD80 CD82 CD83 CD84 CD86 CD8A CD93 CDA CDAN1 CDC26 CDC27 CDC37 CDC42BPB CDCP1 CDH1 CDH15 CDH17 CDH2 CDH23 CDH3 CDH5 CDH6 CDHR1 CDHR2 CDHR5 CDK1 CDK5RAP3 CDKN1A CDKN2D CDNF CDON CDSN CEACAM1 CEACAM16 CEACAM19 CEACAM20 CEACAM21 CEACAM3 CEACAM5 CEACAM6 CEACAM8 CEBPA CEBPB CELA2A CELA3A CELSR2 CEMIP2 CEND1 CENPF CEP112 CEP152 CEP170 CEP20 CEP43 CEP85 CERT1 CES1 CES2 CES3 CETN3 CFB CFC1 CFD CFH CFHR2 CFHR4 CFHR5 CFI CGA CGREF1 CHAC2 CHAD CHCHD10 CHCHD6 CHGA CHGB CHI3L1 CHIT1 CHL1 CHLSN CHMP1A CHMP6 CHRDL2 CIAPIN1 CILP CIRBP CIT CKAP4 CKB CLASP1 CLC CLEC10A CLEC11A CLEC12A CLEC14A CLEC1A CLEC1B CLEC2L CLEC3B CLEC4A CLEC4C CLEC4D CLEC4G CLEC4M CLEC5A CLEC6A CLEC7A CLGN CLIC5 CLIP2 CLMP CLNS1A CLPP CLPS CLSPN CLSTN1 CLSTN2 CLSTN3 CLTA CLU CLUL1 CMC1 CMIP CNDP1 CNP CNPY2 CNPY4 CNST CNTN1 CNTN2 CNTN3 CNTN4 CNTN5 CNTNAP2 CNTNAP4 COCH COL15A1 COL18A1 COL1A1 COL24A1 COL28A1 COL2A1 COL3A1 COL4A1 COL5A1 COL6A3 COL9A1 COLEC12 COMMD1 COMMD9 COMP COMT COQ7 CORO1A COX5B COX6B1 CPA1 CPA2 CPA4 CPB1 CPB2 CPE CPM CPOX CPPED1 CPQ CPTP CPVL CPXM1 CPXM2 CR1 CR2 CRACR2A CRADD CREG1 CRELD1 CRELD2 CRH CRHBP CRIM1 CRIP2 CRIPTO CRISP2 CRISP3 CRKL CRLF1 CRNN CRTAC1 CRTAM CRTAP CRYBB1 CRYBB2 CRYGD CRYM CRYZL1 CSDE1 CSF1 CSF1R CSF2 CSF2RB CSF3 CSF3R CSNK1D CSNK2A1 CSPG4 CSPG5 CSRP3 CST1 CST3 CST5 CST6 CST7 CSTB CTBS CTF1 CTHRC1 CTRB1 CTRC CTRL CTSB CTSC CTSD CTSE CTSF CTSH CTSL CTSO CTSS CTSV CTSZ CUZD1 CWC15 CX3CL1 CXADR CXCL1 CXCL10 CXCL11 CXCL12 CXCL13 CXCL14 CXCL16 CXCL17 CXCL3 CXCL5 CXCL6 CXCL8 CXCL9 CYB5R2 CYTL1 DAAM1 DAB2 DAG1 DAPK2 DAPP1 DARS1 DBH DBI DBN1 DBNL DCBLD2 DCC DCDC2C DCN DCTD DCTN1 DCTN2 DCTN6 DCTPP1 DCUN1D1 DCXR DDAH1 DDC DDHD2 DDI2 DDR1 DDT DDX25 DECR1 DEFB118 DENR DFFA DGCR6 DGKA DHRS4L2 DIABLO DKK1 DKK3 DKK4 DKKL1 DLG4 DLK1 DLL1 DLL4 DMP1 DNAJA2 DNAJA4 DNAJB1 DNAJB14 DNAJB2 DNAJB6 DNAJB8 DNAJC21 DNAJC6 DNAJC9 DNER DNM1 DNM3 DNMBP DNPEP DNPH1 DOC2B DOCK9 DOK1 DOK2 DPEP1 DPEP2 DPP10 DPP4 DPP6 DPP7 DPT DPY30 DRAXIN DRC8 DRG2 DSC2 DSCAM DSG2 DSG3 DSG4 DTD1 DTNB DTX3 DTYMK DUSP29 DUSP3 DUT DXO DYNC1H1 DYNLT1 EBAG9 ECE1 ECHDC3 ECHS1 ECI2 ECM1 ECSCR EDAR EDDM3B EDF1 EDIL3 EDN1 EDNRB EEF1D EFCAB14 EFEMP1 EFHD1 EFNA1 EFNA4 EFNB2 EGF EGFL7 EGFLAM EGFR EGLN1 EHBP1 EHD3 EIF2AK2 EIF2AK3 EIF2S2 EIF4B EIF4E EIF4EBP1 EIF4G1 EIF4G3 EIF5 ELAC1 ELN ELOA ELOB ENAH ENDOU ENG ENO1 ENO2 ENO3 ENOPH1 ENPEP ENPP2 ENPP5 ENPP6 ENPP7 ENSA ENTPD2 ENTPD5 ENTPD6 ENTR1 EPCAM EPGN EPHA1 EPHA2 EPHA4 EPHB4 EPHB6 EPHX2 EPO EPPK1 EPS8L2 ERBB2 ERBB3 ERBB4 ERBIN ERC2 EREG ERI1 ERMAP ERN1 ERP29 ERP44 ESAM ESM1 ESR1 ESYT2 EVI5 EXOSC10 EXTL1 EZR F10 F11 F11R F12 F13B F2 F2R F3 F7 FABP1 FABP2 FABP3 FABP4 FABP5 FABP6 FABP9 FADD FAM13A FAM171A2 FAM171B FAM20A FAM3B FAM3C FAM3D FAP FARSA FAS FASLG FBLN2 FBN2 FBP1 FCAMR FCAR FCER1A FCER2 FCGR2A FCGR2B FCGR3B FCN1 FCN2 FCRL1 FCRL2 FCRL3 FCRL5 FCRL6 FCRLB FDX1 FEN1 FES FETUB FGA FGD3 FGF19 FGF2 FGF21 FGF23 FGF5 FGFBP1 FGFBP2 FGFBP3 FGFR2 FGFR4 FGL1 FGR FH FHIT FIS1 FKBP14 FKBP1B FKBP4 FKBP5 FKBP7 FKBPL FLI1 FLRT2 FLT1 FLT3 FLT3LG FLT4 FN1 FNDC1 FNTA FOLH1 FOLR1 FOLR2 FOLR3 FOXJ3 FOXO1 FOXO3 FRZB FSHB FST FSTL1 FSTL3 FTCD FUCA1 FUOM FURIN FUS FUT1 FUT8 FXN FXYD5 FYB1 GABARAP GABARAPL1 GADD45GIP1 GAL GALNT10 GALNT2 GALNT3 GALNT5 GALNT7 GAPDH GART GAS2 GAS6 GASK1A GAST GATD3 GBP1 GBP2 GBP4 GBP6 GC GCC1 GCG GCHFR GCLM GCNT1 GDF15 GDF2 GDNF GET3 GFAP GFER GFRA1 GFRA2 GFRA3 GFRAL GGACT GGCT GGH GGT1 GGT5 GH2 GHR GHRL GIGYF2 GIMAP7 GIMAP8 GIP GIPC2 GIPC3 GIT1 GKN1 GLB1 GLO1 GLOD4 GLRX GLRX5 GLT8D2 GLYR1 GM2A GMFG GMPR GMPR2 GNAS GNE GNLY GNPDA1 GNPDA2 GOLGA3 GOLM2 GOPC GORASP2 GOT1 GP1BA GP1BB GP2 GP5 GP6 GPA33 GPC1 GPC5 GPD1 GPHA2 GPI GPIHBP1 GPNMB GPR158 GPR15LG GPR37 GPRC5C GRAP2 GRHPR GRIK2 GRK5 GRN GRP GRPEL1 GRSF1 GSAP GSN GSR GSTA1 GSTA3 GSTM4 GSTP1 GSTT2B GTF2IRD1 GTPBP2 GUCA2A GUCY2C GUSB GYS1 GZMA GZMB GZMH HADH HAGH HAO1 HARS1 HAVCR1 HAVCR2 HBEGF HBQ1 HBZ HCLS1 HDDC2 HDGF HDGFL2 HEBP1 HEG1 HEPACAM2 HEXIM1 HGF HGFAC HGS HHEX HIP1R HJV HLA-A HLA-DRA HLA-E HMBS HMCN2 HMGCL HMOX1 HMOX2 HNMT HNRNPK HNRNPUL1 HPCAL1 HPGDS HPSE HRAS HRC HRG HS1BP3 HS3ST3B1 HS6ST1 HSBP1 HSD11B1 HSD17B14 HSDL2 HSP90B1 HSPA1A HSPA2 HSPB1 HSPB6 HSPG2 HTR1A HTR1B HTRA2 HYAL1 HYOU1 ICA1 ICAM1 ICAM2 ICAM3 ICAM4 ICAM5 ICOSLG IDI2 IDO1 IDUA IFI30 IFIT3 IFNAR1 IFNG IFNGR1 IFNGR2 IFNL1 IFNLR1 IFT20 IGDCC3 IGDCC4 IGF1R IGF2BP3 IGF2R IGFBP1 IGFBP2 IGFBP3 IGFBP4 IGFBP6 IGFBP7 IGFBPL1 IGHMBP2 IGSF21 IGSF3 IGSF8 IGSF9 IKZF2 IL10 IL10RA IL10RB IL11 IL12B IL12RB1 IL12RB2 IL13 IL15 IL15RA IL16 IL17A IL17C IL17D IL17F IL17RA IL17RB IL18 IL18BP IL18R1 IL18RAP IL19 IL1A IL1B IL1R1 IL1R2 IL1RAP IL1RN IL20RA IL20RB IL22 IL22RA1 IL2RA IL2RB IL31 IL31RA IL32 IL33 IL33R IL34 IL36A IL36G IL36R IL4R IL5RA IL6 IL6R IL6ST IL7 IL7R ILKAP IMMT IMPA1 IMPACT IMPG1 ING1 INHBB INHBC INPP1 INPP5D INPP5J INPPL1 INSL3 INSL4 INSL5 INSR IPCEF1 IQGAP2 IRAG2 IRAK4 ISLR2 ISM1 IST1 ITGA11 ITGA2 ITGA5 ITGA6 ITGAL ITGAM ITGAV ITGB1 ITGB2 ITGB5 ITGB6 ITGB7 ITGBL1 ITIH1 ITIH3 ITIH4 ITIH5 ITPA ITPR1 ITPRIP JAM2 JAM3 JCHAIN JPT2 KAZALD1 KAZN KCNIP4 KCTD5 KDM3A KDR KEL KHK KIAA0319 KIAA2013 KIF1C KIF22 KIFBP KIR2DL2 KIR2DL3 KIR2DS4 KIR3DL1 KIR3DL2 KIRREL2 KIT KITLG KLB KLF4 KLHL41 KLK1 KLK10 KLK11 KLK12 KLK13 KLK14 KLK15 KLK3 KLK4 KLK6 KLK7 KLK8 KLKB1 KLRB1 KLRD1 KLRF1 KLRK1 KRT18 KRT19 KRT5 KRT8 KYAT1 KYNU L3HYPDH LACRT LACTB2 LAG3 LAIR1 LAIR2 LAMA4 LAMB1 LAMP1 LAMP3 LAP3 LARP1 LAT LAT2 LATS1 LAYN LBP LBR LCAT LCN15 LCN2 LCP1 LDLR LDLRAP1 LECT2 LEFTY2 LEP LEPR LETM1 LGALS1 LGALS3 LGALS3BP LGALS4 LGALS8 LGALS9 LGMN LHB LHPP LIF LIFR LILRA2 LILRA3 LILRA5 LILRA6 LILRB1 LILRB2 LILRB4 LILRB5 LIPF LMNB1 LMNB2 LMOD1 LONP1 LPA LPCAT2 LPL LPO LPP LRCH4 LRFN2 LRG1 LRIG1 LRIG3 LRP1 LRP11 LRP2BP LRPAP1 LRRC25 LRRC37A2 LRRC38 LRRC59 LRRFIP1 LRRN1 LRTM2 LSM8 LSP1 LTA LTA4H LTB LTBP2 LTBP3 LTBR LUZP2 LXN LY6D LY75 LY9 LY96 LYAR LYN LYPD3 LYPD8 LYSMD3 LYVE1 LYZL2 LZTFL1 M6PR MAD1L1 MAMDC2 MAMDC4 MAN1A2 MAN2B2 MANEAL MANF MANSC1 MANSC4 MAP1LC3B2 MAP2 MAP2K1 MAP2K6 MAP3K5 MAP4K5 MAPK13 MAPK9 MAPKAPK2 MAPRE3 MARCO MARS1 MASP1 MATN2 MATN3 MAVS MAX MB MBL2 MCAM MCEE MCEMP1 MCFD2 MDGA1 MDH1 MDK MECR MED18 MEGF10 MEGF11 MEGF9 MELTF MEP1A MEP1B MEPE MERTK MESD MET METAP1D METAP2 MFAP3L MFAP4 MFAP5 MFGE8 MGLL MGMT MIA MICALL2 MIF MILR1 MINDY1 MINK1 MITD1 MLN MME MMP1 MMP10 MMP12 MMP13 MMP15 MMP3 MMP7 MMP8 MMP9 MMUT MNDA MOCS2 MOG MPHOSPH8 MPI MPIG6B MPO MPRIP MRC1 MRI1 MRPL58 MSLN MSMB MSR1 MSRA MST1 MSTN MTDH MTHFD2 MTHFSD MTIF3 MTR MTSS1 MTSS2 MTUS1 MUC13 MUC16 MUC2 MVK MXRA8 MYBPC1 MYBPC2 MYCBP2 MYDGF MYH9 MYL11 MYL3 MYL4 MYL6B MYO9B MYOC MYOM2 MYOM3 MZB1 MZT1 NAA80 NAAA NADK NAGA NAGK NAGPA NAP1L4 NAPRT NARS1 NBL1 NBN NCAM1 NCAM2 NCAN NCF2 NCK2 NCLN NCR1 NCR3LG1 NCS1 NDRG1 NDUFA5 NDUFB7 NEB NECAP2 NECTIN1 NECTIN2 NECTIN4 NEDD4L NEDD9 NEFL NEK7 NELL1 NELL2 NENF NEO1 NEXN NFASC NFAT5 NFATC1 NFATC3 NFE2 NFKB1 NFKBIE NFU1 NFX1 NGRN NHERF1 NHERF2 NHLRC3 NID1 NID2 NINJ1 NIT1 NIT2 NME3 NMI NMNAT1 NMT1 NOMO1 NOP56 NOS1 NOS2 NOS3 NOTCH1 NOTCH2 NOTCH3 NPC2 NPDC1 NPHS1 NPHS2 NPL NPPB NPPC NPR1 NPTX1 NPTX2 NPTXR NPY NRCAM NRGN NRP1 NRP2 NRTN NSFL1C NT5C NT5C1A NT5C3A NT5E NTF3 NTF4 NTRK2 NTRK3 NUB1 NUBP1 NUCB2 NUDC NUDT15 NUDT16 NUDT2 NUDT5 NUMB NXPH3 OBP2B OCLN ODAM OGA OGFR OGN OLFM4 OLR1 OMD OMG OMP OPLAH OPTC ORM1 OSCAR OSM OSMR OSTN OTOA OTUD6B OTUD7B OXCT1 OXT P4HB PACS2 PADI2 PADI4 PAEP PAFAH1B3 PAFAH2 PAG1 PAGR1 PAIP2B PAK4 PALM PALM2AKAP2 PALM3 PAM PAMR1 PAPPA PARD3 PARK7 PARP1 PAXX PBK PBLD PBXIP1 PCARE PCBD1 PCBP2 PCDH1 PCDH12 PCDH17 PCDH7 PCDH9 PCDHB15 PCNA PCOLCE PCSK7 PCSK9 PCYT2 PDAP1 PDCD1 PDCD1LG2 PDCD5 PDCD6 PDE5A PDGFA PDGFB PDGFC PDGFRA PDGFRB PDIA3 PDIA4 PDIA5 PDLIM5 PDLIM7 PDP1 PDZD2 PDZK1 PEAR1 PEBP1 PECAM1 PECR PENK PEPD PER3 PF4 PFKFB2 PGA4 PGD PGF PGLYRP1 PGLYRP2 PGLYRP4 PGR PHACTR2 PHLDB1 PHOSPHO1 PHYKPL PI16 PI3 PIBF1 PIGR PIK3AP1 PIK3IP1 PIKFYVE PILRA PILRB PINLYP PITHD1 PKD1 PKD2 PKLR PKN3 PLA2G10 PLA2G15 PLA2G1B PLA2G2A PLA2G4A PLA2G7 PLAT PLAU PLAUR PLB1 PLCB1 PLCB2 PLEKHO1 PLG PLIN1 PLIN3 PLPBP PLSCR3 PLTP PLXDC1 PLXDC2 PLXNA4 PLXNB2 PM20D1 PMM2 PMS1 PMVK PNLIP PNLIPRP1 PNLIPRP2 PNMA1 PNPT1 PODXL PODXL2 POLR2F POMC PON1 PON2 PON3 POSTN PPBP PPCDC PPIB PPIE PPIF PPL PPM1B PPM1F PPME1 PPP1CC PPP1R12A PPP1R12B PPP1R14A PPP1R14D PPP1R2 PPP1R9B PPP2R5A PPP3R1 PPY PRAP1 PRCP PRDX1 PRDX2 PRDX3 PRDX5 PRDX6 PRELP PRG2 PRG3 PRKAB1 PRKAR1A PRKAR2A PRKG1 PRKRA PRL PRND PROC PROCR PROK1 PROS1 PRR4 PRRT3 PRSS2 PRSS22 PRSS27 PRSS53 PRSS8 PRTFDC1 PRTG PRTN3 PRUNE2 PSAP PSAPL1 PSCA PSG1 PSIP1 PSMD5 PSMD9 PSME1 PSME2 PSMG3 PSMG4 PSPN PSRC1 PSTPIP2 PTGDS PTGES2 PTGR1 PTH PTH1R PTK7 PTN PTP4A3 PTPN1 PTPN6 PTPRB PTPRC PTPRF PTPRH PTPRK PTPRM PTPRN2 PTPRR PTPRS PTPRZ1 PTRHD1 PTS PTX3 PVALB PVR PXDNL PXN PYDC1 PYY PZP QDPR QPCT QSOX1 RAB10 RAB11FIP3 RAB27B RAB2B RAB44 RAB6A RABEP1 RABEPK RABGAP1L RAD23B RALB RALY RANBP1 RAP1A RAPGEF2 RARRES1 RARRES2 RASSF2 RBFOX3 RBKS RBM17 RBM25 RBP1 RBP2 RBP5 RBP7 RBPMS RBPMS2 RCC1 RCOR1 RECK REEP4 REG1A REG1B REG3A REG3G REG4 RELB RELT REN REPS1 RET RETN RFC4 RGCC RGMA RGMB RGS10 RGS8 RHOC RIDA RIGI RILP RILPL2 RIPK4 RLN2 RNASE1 RNASE10 RNASE3 RNASE4 RNASE6 RNASEH2A RNASET2 RNF149 RNF4 RNF41 RNF43 RNF5 ROBO1 ROBO2 ROBO4 ROR1 RPA2 RPE RPL14 RPS10 RRAS RRM2 RRM2B RSPO1 RSPO3 RTBDN RTN4IP1 RTN4R RUVBL1 RWDD1 S100A11 S100A12 S100A13 S100A14 S100A16 S100A3 S100A4 S100P SAA4 SAMD9L SAT2 SAXO6 SBSN SCAMP3 SCARA5 SCARB1 SCARB2 SCARF1 SCARF2 SCG2 SCG3 SCGB1A1 SCGB3A1 SCGB3A2 SCGN SCLY SCN4B SCP2 SCPEP1 SCRG1 SCRN1 SCT SDC1 SDC4 SDCCAG8 SDHB SDK2 SEC31A SEL1L SELE SELENOP SELL SELP SELPLG SEMA3F SEMA3G SEMA4C SEMA4D SEMA6C SEMA7A SEPTIN3 SEPTIN8 SEPTIN9 SERPINA1 SERPINA11 SERPINA12 SERPINA3 SERPINA4 SERPINA5 SERPINA6 SERPINA9 SERPINB1 SERPINB5 SERPINB6 SERPINB8 SERPINB9 SERPINC1 SERPIND1 SERPINE1 SERPINE2 SERPINF1 SERPINF2 SERPING1 SERPINH1 SERPINI1 SERPINI2 SESTD1 SETMAR SEZ6 SEZ6L SEZ6L2 SF3B4 SFRP1 SFRP4 SFTPA1 SFTPA2 SFTPD SGSH SH2B3 SH3BP1 SH3GLB2 SHBG SHD SHH SHISA5 SHMT1 SHPK SIAE SIGLEC1 SIGLEC10 SIGLEC5 SIGLEC6 SIGLEC7 SIGLEC8 SIGLEC9 SIL1 SIRPA SIRPB1 SIRT1 SIRT2 SIT1 SKAP1 SKAP2 SLA2 SLAMF1 SLAMF6 SLAMF7 SLAMF8 SLC16A1 SLC27A4 SLC28A1 SLC34A3 SLC39A14 SLC39A5 SLC4A1 SLC51B SLIRP SLIT2 SLITRK1 SLITRK6 SLMAP SLURP1 SMAD1 SMAD2 SMAD3 SMAD5 SMNDC1 SMOC1 SMOC2 SMPD1 SMPD3 SMPDL3A SMTN SNAP23 SNAP25 SNAP29 SNAPIN SNCA SNCG SNED1 SNRPB2 SNX15 SNX18 SNX2 SNX5 SNX9 SOD1 SOD2 SOD3 SORBS1 SORCS2 SORD SORT1 SOST SPAG1 SPARC SPARCL1 SPART SPESP1 SPINK1 SPINK2 SPINK4 SPINK5 SPINK6 SPINK8 SPINT1 SPINT2 SPINT3 SPOCK1 SPON1 SPON2 SPP1 SPRED2 SPRING1 SPRR1B SPRR3 SPRY2 SPTLC1 SRC SRP14 SRPK2 SSB SSC4D SSC5D SSH3 SSNA1 ST13 ST3GAL1 ST6GAL1 ST8SIA1 STAB2 STAMBP STAT2 STAT5B STAU1 STC1 STC2 STIP1 STK11 STK24 STK4 STOML2 STX16 STX3 STX4 STX6 STX7 STX8 STXBP1 STXBP3 SUGP1 SUGT1 SULT1A1 SULT2A1 SUMF1 SUMF2 SUOX SUSD1 SUSD2 SUSD4 SUSD5 SV2A SWAP70 SYT1 TAB2 TACC3 TACSTD2 TADA3 TAFA5 TALDO1 TANK TARBP2 TAX1BP1 TBC1D17 TBC1D23 TBC1D5 TBCA TBCB TBCC TCL1A TCN1 TCN2 TCOF1 TCTN3 TDP1 TDRKH TEF TEK TET2 TEX101 TF TFF1 TFF2 TFF3 TFPI TFPI2 TFRC TG TGFA TGFB1 TGFB2 TGFBI TGFBR2 TGFBR3 TGM2 TGOLN2 THAP12 THBD THBS2 THBS4 THOP1 THPO THSD1 THTPA THY1 TIA1 TIE1 TIGAR TIGIT TIMD4 TIMM10 TIMP2 TIMP3 TIMP4 TINAGL1 TIPE2 TJAP1 TK1 TLR1 TLR3 TLR4 TMCO5A TMED8 TMEM106A TMEM132A TMEM25 TMPRSS11D TMPRSS15 TMPRSS5 TMSB10 TNC TNF TNFAIP2 TNFAIP8 TNFRSF10A TNFRSF10B TNFRSF10C TNFRSF11A TNFRSF11B TNFRSF12A TNFRSF13B TNFRSF13C TNFRSF14 TNFRSF17 TNFRSF19 TNFRSF1A TNFRSF1B TNFRSF21 TNFRSF4 TNFRSF6B TNFRSF8 TNFRSF9 TNFSF10 TNFSF11 TNFSF12 TNFSF13 TNFSF13B TNFSF14 TNFSF8 TNIP1 TNN TNR TNXB TOMM20 TOP1 TOP2B TOR1AIP1 TP53 TP53BP1 TP53I3 TP53INP1 TPBGL TPD52L2 TPK1 TPM3 TPMT TPP1 TPPP3 TPR TPSAB1 TPSD1 TRAF2 TRAF3 TRDMT1 TREH TREM2 TREML1 TREML2 TRIAP1 TRIM21 TRIM24 TRIM25 TRIM40 TRIM5 TRIM58 TSC1 TSC22D1 TSHB TSPAN1 TSPAN15 TSPAN8 TSPYL1 TST TTF2 TTN TTR TWF2 TXK TXLNA TXN TXNDC15 TXNDC5 TXNDC9 TXNL1 TXNRD1 TYMP TYRO3 TYRP1 UBAC1 UBE2L6 UBE2Z UBXN1 UFD1 UGDH ULBP2 UMOD UNC5D UNC79 UPB1 UROD UROS USO1 USP25 USP28 USP47 USP8 UXS1 VAMP5 VAMP8 VASH1 VASN VASP VAT1 VAV3 VCAM1 VCAN VCPKMT VEGFA VEGFB VEGFC VGF VIPR1 VIT VMO1 VNN1 VNN2 VPS28 VPS37A VPS4B VPS53 VSIG10 VSIG10L VSIG2 VSIR VSNL1 VSTM1 VSTM2L VTA1 VTCN1 VTI1A VWA1 VWC2 VWC2L VWF WARS1 WASF1 WASF3 WASHC3 WASL WDR46 WFDC1 WFDC12 WFDC2 WFIKKN1 WFIKKN2 WIF1 WNT9A WWP2 XCL1 XRCC4 YAP1 YARS1 YES1 YJU2 YOD1 YTHDF3 YWHAQ ZBP1 ZBTB16 ZBTB17 ZFYVE19 ZHX2 ZNF830 ZNRD2 ZNRF4 ZP3 ZPR1
